Paper: PMC12294161
Source: Rummagene, which extracts columns of genes from supplementary tables. Genes are given as human symbols even where the study used another organism, and not in the table's order.

Column: ijms-26-06631.nxml-Table_1-GeneID
Genes (12): LGALS3, FGD2, CELF4, TMC8, CHD7, PPCDC, NMRAL1, DDR1, ZNF205, FYB1, ABCA7, HSPA12B

Column: ijms-26-06631.nxml-Table_2-Unnamed_3
Genes (18): LGALS3, IRF2BPL, ABCA7, HSPA12B, NMRAL1, SLFN13, DXO, SLC38A8, ITPKB, KIF26B, STAT5A, FGD2, YJU2B, CACNA2D4, CHD7, HSPB6, MYL9, CTSZ
